Gene lists read by software from the paper's tables and supplementary files (Rummagene). Names were converted to human gene symbols, whatever the organism studied; row order is not kept.

Genes (6): CACYBP ETF1 GSR HSPD1 PNP SKAP2
Column: JO2020-8291036.nxml--Id
Caption: correlation between gene expression of final included genes and clinical parameters is shown in **Table 3**  Correlation between included genes (signature) and clinical parametersETF1GSRSKAP2HSPD1CACYBPPNPRisk score

Paper: PMC7512110
